Gene lists read by software from the paper's tables and supplementary files (Rummagene). Names were converted to human gene symbols, whatever the organism studied; row order is not kept.

Genes (859): A2M, ABCA1, ABCC4, ACE2, ACO1, ACTA1, ACVR1C, ACVRL1, ADIPOR2, ADM, ADM2, ADRB1, ADRB2, AGER, AGTR1, AHR, AHSG, AIM2, AKT3, ALB, AMBN, AMH, AMHR2, ANGPTL1, ANGPTL2, ANGPTL3, ANGPTL4, ANGPTL6, ANOS1, ANXA2, AP3B1, APCS, APLN, APLNR, APOA1, APOBEC3A, APOBEC3B, APOBEC3C, APOBEC3H, APOH, APOM, AQP3, AQP9, AR, AREG, ARG1, ARHGAP15, ARRB1, ARTN, ATF3, AVPR1A, AVPR2, AXL, AZGP1, BACH2, BCL2A1, BCL3, BDKRB2, BGN, BIRC5, BLNK, BMP10, BMP4, BMP5, BMP6, BMP7, BMP8A, BMPR1B, BMPR2, BMX, BPIFA2, BPIFB4, BRD8, BST2, BTK, C1QA, C1QB, C1QC, C1R, C1S, C3, C3AR1, C4A, C4BPA, C4BPB, C5, C5AR1, C6, C7, C8A, C8B, C8G, C9, CACYBP, CARD18, CASP1, CASP12, CASP7, CAT, CBLC, CCDC88A, CCK, CCL13, CCL14, CCL16, CCL19, CCL2, CCL20, CCL21, CCL22, CCL23, CCL25, CCL26, CCL3, CCL3L1, CCL4, CCL4L2, CCL5, CCN1, CCN2, CCNA2, CCNT1, CCR1, CCR4, CCR8, CCR9, CD14, CD180, CD1C, CD1D, CD1E, CD200, CD209, CD22, CD244, CD247, CD274, CD300A, CD300E, CD320, CD3E, CD4, CD48, CD53, CD5L, CD70, CD79A, CD81, CD86, CD8A, CD8B, CDH1, CDK4, CDKN2A, CEBPD, CETP, CFB, CFH, CFP, CFTR, CHGA, CHP2, CISH, CKLF, CLEC11A, CLEC1B, CLEC4D, CLEC4E, CLEC4M, CLEC7A, CLEC9A, CMA1, CMKLR1, CMTM1, CMTM2, CMTM4, CMTM5, CMTM6, CNTFR, COLEC10, COLEC12, CRIPTO, CRIPTO3, CRLF1, CRP, CSF1R, CSF3, CSF3R, CSPG5, CSRP1, CST4, CTF1, CTLA4, CTSB, CTSG, CTSL, CTSS, CX3CL1, CX3CR1, CXCL1, CXCL11, CXCL12, CXCL13, CXCL14, CXCL17, CXCL2, CXCL3, CXCL6, CXCL8, CXCR1, CXCR5, CXCR6, CYBB, CYTIP, DAXX, DCN, DDIT3, DDX21, DDX3X, DDX41, DDX60L, DEFB1, DEFB132, DES, DHX58, DICER1, DKK1, DLL4, DMBT1, DUOX1, DUSP1, DUSP10, DUSP16, E2F1, EBI3, EDIL3, EDN1, EDN2, EDNRB, EGF, EGFR, EGR1, EHMT2, ELF1, ELN, ELOC, ENG, EPO, EREG, ERN1, ESM1, ESR1, ESRRG, ETS1, F11, F2R, F2RL1, F2RL2, F2RL3, FABP3, FABP4, FABP5, FABP6, FANCC, FAS, FASLG, FCER1G, FCGR2B, FCGR3A, FCGR3B, FCGRT, FCN1, FCN2, FCN3, FFAR2, FGA, FGF12, FGF13, FGF17, FGF2, FGF23, FGFR1, FGFR2, FGR, FIGNL2, FLT3, FOS, FPR1, FPR2, FREM1, FURIN, FYN, FZD1, GALR2, GALR3, GAS6, GAST, GATA4, GATA6, GBP2, GCGR, GDF1, GDF2, GDF6, GDF7, GDF9, GHR, GHRHR, GLI1, GLP1R, GLP2R, GLRX, GNLY, GNRH1, GNRH2, GP2, GPER1, GPSM1, GREM2, GSTP1, GZMB, GZMM, HAMP, HAVCR2, HBEGF, HCK, HDAC11, HERC5, HFE, HGF, HIF1AN, HJV, HLA-DOA, HLA-DPA1, HLA-DPB1, HLA-DQA1, HLA-DQA2, HMGB2, HMOX1, HOXA9, HP, HRAS, HRG, HSF1, HSP90AB1, HTR3A, IFIT1, IFITM1, IFITM2, IFNAR1, IFNLR1, IGF1, IGF1R, IGF2, IKBKE, IKBKG, IL10, IL10RA, IL11, IL12A, IL12RB1, IL13RA1, IL13RA2, IL16, IL17B, IL17D, IL17RC, IL18, IL18R1, IL18RAP, IL1B, IL1R1, IL1RAP, IL1RN, IL20RA, IL20RB, IL27, IL2RB, IL32, IL33, IL33R, IL36R, IL3RA, IL4R, IL6, IL6ST, IL7R, ILF3, IMPDH2, INHA, INHBA, INHBB, INHBC, INHBE, INS-IGF2, INSIG1, IP6K1, IRAK1, IRAK3, IRF3, IRF4, IRF8, ITCH, ITGB2, ITGB3, ITK, JAG2, JUN, JUND, KAT2B, KCNJ8, KDR, KIR2DL1, KIR2DL3, KIR3DL1, KIR3DL2, KITLG, KLKB1, KLRC1, KLRD1, KLRK1, KNG1, LBP, LCN2, LCP2, LEAP2, LECT2, LEPR, LGALS3, LGR4, LGR6, LIF, LIFR, LILRA2, LILRA4, LPA, LRRK2, LST1, LTBP1, LTBP2, LTBP4, LY86, LY9, LYZ, MAP2K1, MAP2K2, MAP2K3, MAP2K4, MAP3K5, MAPK3, MAPK8, MAPT, MARCO, MASP1, MASP2, MAVS, MBL2, MC1R, MDK, MEFV, MIA, MICA, MICB, MIF, MMP12, MMP7, MMP9, MPO, MSR1, MTNR1B, MYD88, NAMPT, NCKAP1L, NCR1, NCR3, NDRG1, NENF, NEU1, NFATC1, NFATC2, NFATC3, NFATC4, NFE2L2, NFIL3, NFKB2, NFKBIA, NFKBIZ, NFYA, NGF, NGFR, NKIRAS1, NLRC4, NLRC5, NLRP12, NLRP14, NLRP3, NLRP6, NMB, NODAL, NOS2, NOX1, NOX4, NPFF, NPPA, NPR1, NPR3, NR0B1, NR0B2, NR1D1, NR1H4, NR1I2, NR1I3, NR2F1, NR3C2, NR4A1, NR4A2, NR4A3, NR5A1, NR5A2, NR6A1, NRG1, NRG2, NRG3, NRG4, NRIP1, NRP2, NTF3, NTS, NUDT6, NXN, OAS1, OAS2, OASL, OGN, ORM1, ORM2, OSM, OSMR, OTUB2, OXT, OXTR, PACSIN1, PAEP, PAK5, PCSK2, PDCD1LG2, PDGFA, PDGFB, PDGFC, PDGFRA, PDGFRB, PDGFRL, PDIA2, PELI2, PF4, PF4V1, PGC, PGF, PGLYRP1, PGLYRP2, PGR, PI15, PI3, PIAS3, PIK3AP1, PIK3CD, PIK3R1, PIK3R2, PIK3R3, PIK3R5, PKLR, PKN1, PLA2G2A, PLA2G4A, PLAAT4, PLAU, PLAUR, PLCG1, PLCG2, PLEC, PLG, PLK1, PLSCR1, PLTP, PLXNA1, PLXNA2, PLXNA3, PLXNA4, PLXNC1, PLXND1, PMAIP1, PMCH, PMP2, PNOC, POMC, PPARGC1A, PPBP, PPIA, PRF1, PRKCA, PRKCB, PRKCD, PRKCQ, PRKDC, PROC, PROK2, PROS1, PSMC4, PSMD10, PSMD4, PTAFR, PTCH1, PTGDR, PTGDR2, PTGDS, PTGER2, PTGER4, PTGS2, PTH1R, PTH2R, PTHLH, PTK2, PTK2B, PTN, PTPRC, RABEP1, RAC3, RAET1E, RAG1, RARB, RASGEF1B, RBCK1, RBP1, RBP2, RBP4, RBP5, RBP7, RCAN1, REG1A, REL, RELB, REST, RFX5, RFXANK, RGS2, RHBDF2, RNF125, RNF135, ROBO1, ROBO2, ROBO3, RORA, RORC, RPS19, RPS6KA5, RSAD2, RUNX3, RUSC1, RXFP1, S100A1, S100A10, S100A12, S100A2, S100A3, S100A8, S100A9, S100P, S1PR1, SAA1, SAA2, SARM1, SCAMP5, SCG2, SCGB3A1, SDC3, SDC4, SELE, SEMA3B, SEMA3C, SEMA3D, SEMA3E, SEMA3F, SEMA3G, SEMA4F, SEMA5A, SEMA5B, SEMA6A, SEMA6C, SEMA6D, SEMA7A, SERPINA3, SERPINB9, SERPIND1, SERPINE1, SERPING1, SFTPD, SH2D1A, SH2D1B, SHARPIN, SHC1, SHC3, SIGIRR, SIGLEC1, SIGLEC10, SIGLEC11, SIGLEC15, SIGLEC5, SIGLEC7, SIGLEC8, SIGLEC9, SIRPA, SIRT1, SLAMF6, SLAMF7, SLC22A17, SLC22A3, SLC40A1, SLIT2, SLPI, SMAD6, SMAD7, SMARCA2, SMARCA4, SNCA, SNX27, SOCS2, SOCS3, SOCS6, SOD1, SORT1, SPHK1, SPI1, SPINK5, SPON2, SPP1, SQSTM1, SRC, SREBF1, SRXN1, SSTR1, SSTR2, SSTR5, STAB2, STAT3, STC1, STC2, SYP, TAFA4, TAFA5, TANK, TAP1, TAP2, TBKBP1, TEC, TECPR1, TEK, TFR2, TFRC, TGFA, TGFBR3, THBS1, THPO, THRB, TIPE2, TK2, TKFC, TLR1, TLR10, TLR2, TLR3, TLR4, TLR6, TLR8, TMPRSS6, TMSB10, TMSB15A, TNC, TNF, TNFRSF10D, TNFRSF11B, TNFRSF13B, TNFRSF17, TNFRSF18, TNFRSF1A, TNFRSF1B, TNFRSF25, TNFRSF4, TNFRSF6B, TNFSF10, TNFSF11, TNFSF13, TNFSF13B, TNFSF15, TNFSF4, TNFSF8, TP73, TPM2, TPSB2, TPST1, TPT1, TRAF1, TRAF2, TRAF5, TRAIP, TRAT1, TREM1, TREM2, TREML2, TRIM15, TRIM22, TRIM25, TRIM28, TRIM45, TRIM47, TRIM50, TRIM58, TRIM6, TRIM61, TRIM65, TRIM66, TRIM7, TRIM71, TSC1, TSC22D3, TSHR, TSLP, TUBB3, TXK, TXNIP, TYRO3, TYROBP, UBD, UCHL1, UCN, UCN2, UCP2, ULBP1, ULBP3, USP2, UTS2, VAV1, VEGFD, VGF, VIPR1, VIPR2, VPS45, VTN, WDR62, WFDC2, WNT2B, WNT3A, XBP1, XCL2, XCR1, XDH, YJEFN3, ZBTB16, ZC3H12A, ZFPM2
Column: 12885_2021_8052_MOESM6_ESM.xlsx-Sheet4-Tables_S4_Immune-related_differentially_expressed_genes_DEGs
Caption: overlapped the DEGs with immune-related genes and selected 866 immune-related DEGs (Fig. 2c, Table **S4**)  Additional file 6: Supplementary Tables S4. Immune-related differentially expressed genes (DEGs)

Genes (143): ABCA6, ABCA8, ADA, ADAP2, ADH1B, APOC4, AQP9, AR, ARHGAP4, ARHGEF2, ARPC1B, ASNS, ASRGL1, ATP1B3, BCAT1, BHMT, BLVRA, C12orf75, C3orf52, CA9, CACNB1, CAPG, CCL20, CD300A, CD83, CDC25B, CDCA7, CHAD, CHST1, CLDN14, CORO6, CREB3L1, CTHRC1, CXCL1, CYP3A4, CYP3A43, CYP4F2, CYP8B1, DMGDH, EFNA5, EHHADH, ETV4, EZR, FABP5, FAM110A, FAM81A, FHDC1, FMO3, FMO4, FNDC5, G6PC1, G6PD, GAL3ST4, GCNT3, GNAZ, GOLM1, GPLD1, GYS2, HKDC1, HLF, HOMER3, HPSE, IER3, IFI27L2, IGF2BP2, IKBKE, IL4I1, KCNJ8, KCTD17, KLHL29, LIF, LIMK1, LPCAT1, LRP8, MACIR, MARVELD1, MBOAT2, MBOAT4, MDK, METRNL, MFAP2, MMP7, MMP9, MTHFD1L, MYRIP, NFE2L3, OLFML2B, OSBPL3, PAH, PDK4, PECR, PFKFB3, PFKP, PGF, PHLDA2, PIK3R6, PLAU, PLAUR, PLBD1, PLEKHA2, PLEKHA4, PLP2, PLTP, PLXDC1, PMAIP1, PRNP, RAB3IL1, RCOR2, RGS2, RORC, RTP3, S100A2, S100A9, SDC3, SEC14L2, SLC10A1, SLC16A3, SLC1A2, SLC2A2, SLC6A1, SLC7A7, SMOX, SPDYC, SPOCD1, SPP2, SRD5A2, ST6GALNAC4, STK39, SULT2A1, TAT, TBXAS1, TEAD4, TESC, TMSB10, TNFRSF4, TRAF5, TREM2, TSPAN15, TTC36, TTC39A, TYRO3, UCHL1, UPB1
Column: 12885_2021_8052_MOESM9_ESM.xlsx-hub_Module_gene-Tables_S7_Immune-related_hub_genes_related_to_OS
Caption: OS time (> 0.1) and high relevance to the green module (> 0.5) (Table **S7**)  Additional file 9: Supplementary Tables S7. Immune-related hub genes related to OS

Genes (1361): A2M, ABCC4, ACKR1, ACKR3, ACO1, ACTA1, ACTG1, ACVR1B, ACVR1C, ACVR2A, ACVR2B, ACVRL1, ADA2, ADAR, ADCYAP1R1, ADIPOQ, ADIPOR1, ADIPOR2, ADM, ADM2, ADRB1, ADRB2, ADRM1, AEN, AGER, AGRP, AGT, AGTR1, AGTR2, AHNAK, AIMP1, AKT1, AKT2, AKT3, ALB, AMBN, AMELX, AMH, AMHR2, ANGPT1, ANGPT4, ANGPTL1, ANGPTL2, ANGPTL3, ANGPTL4, ANGPTL5, ANGPTL6, ANGPTL7, ANOS1, ANXA6, AP3B1, APLN, APLNR, APOBEC3A, APOBEC3C, APOBEC3F, APOBEC3G, APOBEC3H, APOD, APOH, APOM, AQP9, AR, ARAF, AREG, ARG2, ARRB1, ARTN, AVP, AVPR1A, AVPR1B, AVPR2, AZGP1, AZU1, B2M, BACH2, BCL10, BCL3, BDNF, BECN1, BID, BIRC5, BLNK, BMP1, BMP10, BMP15, BMP2, BMP3, BMP4, BMP5, BMP6, BMP7, BMP8A, BMP8B, BMPR1A, BMPR1B, BMPR2, BPHL, BPI, BPIFA1, BPIFA2, BPIFA3, BPIFB1, BPIFB2, BPIFB3, BPIFB4, BPIFB6, BPIFC, BRAF, BRD8, BST2, BTC, BTK, C3, C3AR1, C5, C5AR1, C5AR2, C8G, CACYBP, CALCA, CALCB, CALCR, CALCRL, CALR, CAMP, CANX, CARD11, CASP3, CAT, CBL, CBLB, CBLC, CCK, CCL1, CCL11, CCL13, CCL14, CCL15, CCL16, CCL17, CCL18, CCL19, CCL2, CCL20, CCL21, CCL22, CCL23, CCL24, CCL25, CCL26, CCL27, CCL28, CCL3, CCL3L1, CCL3L3, CCL4, CCL4L1, CCL4L2, CCL5, CCL7, CCL8, CCN1, CCN2, CCR1, CCR10, CCR3, CCR4, CCR5, CCR6, CCR7, CCR8, CCR9, CCRL2, CD14, CD19, CD1A, CD1B, CD1C, CD1D, CD1E, CD209, CD22, CD244, CD247, CD28, CD320, CD3D, CD3E, CD3G, CD4, CD40, CD40LG, CD48, CD70, CD72, CD74, CD79A, CD79B, CD81, CD86, CD8A, CD8B, CDC42, CDH1, CDK4, CDNF, CELA1, CER1, CETP, CGA, CGB1, CGB2, CGB5, CGB7, CGB8, CHGA, CHGB, CHIT1, CHP2, CHUK, CIITA, CKLF, CLCF1, CLDN4, CLEC11A, CLEC4M, CMA1, CMKLR1, CMTM1, CMTM2, CMTM3, CMTM4, CMTM5, CMTM6, CMTM7, CMTM8, CNTF, CNTFR, COLEC10, COLEC12, CORT, CR2, CRABP1, CRABP2, CREB1, CRH, CRHR1, CRHR2, CRIM1, CRIPTO, CRIPTO3, CRLF1, CRLF2, CRLF3, CRP, CSF1, CSF1R, CSF2, CSF2RA, CSF2RB, CSF3, CSF3R, CSH1, CSH2, CSHL1, CSK, CSPG5, CSRP1, CST4, CTF1, CTLA4, CTSB, CTSE, CTSG, CTSL, CTSS, CX3CL1, CX3CR1, CXCL1, CXCL10, CXCL11, CXCL12, CXCL13, CXCL14, CXCL16, CXCL17, CXCL2, CXCL3, CXCL5, CXCL6, CXCL8, CXCL9, CXCR2, CXCR3, CXCR4, CXCR5, CXCR6, CYBB, CYLD, CYSLTR1, CYSLTR2, DAXX, DCD, DCK, DDX17, DEFA1, DEFA3, DEFA4, DEFA5, DEFA6, DEFB1, DEFB103A, DEFB103B, DEFB104A, DEFB104B, DEFB105A, DEFB105B, DEFB106A, DEFB106B, DEFB107A, DEFB107B, DEFB108B, DEFB110, DEFB112, DEFB113, DEFB114, DEFB115, DEFB116, DEFB118, DEFB119, DEFB121, DEFB123, DEFB124, DEFB125, DEFB126, DEFB127, DEFB128, DEFB129, DEFB130A, DEFB131A, DEFB132, DEFB134, DEFB136, DEFB4B, DES, DHX58, DKK1, DLL4, DMBT1, DUOX1, DUOX2, EBI3, ECD, ECPAS, EDN1, EDN2, EDN3, EDNRA, EDNRB, EED, EGF, EGFR, EIF2AK2, ELANE, ELAVL1, ELN, ENG, EPGN, EPO, EPOR, EPPIN, ERAP1, ERAP2, EREG, ESM1, ESR1, ESR2, ESRRA, ESRRB, ESRRG, F2R, F2RL1, FABP12, FABP2, FABP3, FABP4, FABP5, FABP6, FABP7, FABP9, FAM3B, FAM3C, FAM3D, FAS, FASLG, FCER1G, FCGR2B, FCGR3A, FCGR3B, FCGRT, FCN2, FGA, FGF1, FGF10, FGF11, FGF12, FGF13, FGF14, FGF16, FGF17, FGF18, FGF19, FGF2, FGF20, FGF21, FGF22, FGF23, FGF3, FGF4, FGF5, FGF6, FGF7, FGF8, FGF9, FGFR1, FGFR2, FGFR3, FGFR4, FGFRL1, FGR, FIGNL2, FLT1, FLT3, FLT3LG, FLT4, FOS, FPR1, FPR2, FSHB, FSHR, FURIN, FYN, GAL, GALP, GALR2, GALR3, GAST, GBP2, GCG, GCGR, GDF1, GDF10, GDF11, GDF15, GDF2, GDF3, GDF5, GDF6, GDF7, GDF9, GDNF, GFAP, GH1, GH2, GHR, GHRH, GHRHR, GHRL, GHSR, GIP, GIPR, GKN1, GLP1R, GLP2R, GMFB, GMFG, GNAI1, GNLY, GNRH1, GNRH2, GNRHR, GPER1, GPHA2, GPHB5, GPI, GPR17, GPR32, GPR33, GRAP2, GRB2, GREM1, GREM2, GRK2, GRN, GRP, GSK3B, GUCA2A, GZMB, HAMP, HBEGF, HCK, HCST, HDAC1, HDGF, HDGFL3, HFE, HGF, HJV, HLA-A, HLA-B, HLA-C, HLA-DMA, HLA-DMB, HLA-DOA, HLA-DOB, HLA-DPA1, HLA-DPB1, HLA-DQA1, HLA-DQA2, HLA-DQB1, HLA-DRA, HLA-DRB1, HLA-DRB3, HLA-DRB4, HLA-DRB5, HLA-E, HLA-F, HLA-G, HMGB1, HMOX1, HNF4A, HNF4G, HRAS, HRG, HSP90AA1, HSP90AB1, HSPA1A, HSPA1B, HSPA1L, HSPA2, HSPA4, HSPA5, HSPA6, HSPA8, HTN1, HTN3, HTR1A, HTR3A, HTR3B, HTR3C, HTR3D, HTR3E, IAPP, ICAM1, ICAM2, ICOS, IDO1, IFI30, IFIH1, IFITM1, IFNA1, IFNA10, IFNA13, IFNA14, IFNA16, IFNA17, IFNA2, IFNA21, IFNA4, IFNA5, IFNA6, IFNA7, IFNA8, IFNAR1, IFNAR2, IFNB1, IFNE, IFNG, IFNGR1, IFNGR2, IFNK, IFNL1, IFNL2, IFNL3, IFNLR1, IFNW1, IGF1, IGF1R, IGF2, IGF2R, IGH, IGK, IGL, IKBKB, IKBKE, IKBKG, IL10, IL10RA, IL10RB, IL11, IL11RA, IL12A, IL12B, IL12RB1, IL12RB2, IL13, IL13RA1, IL13RA2, IL15, IL15RA, IL16, IL17A, IL17B, IL17C, IL17D, IL17F, IL17RA, IL17RB, IL17RC, IL17RD, IL17RE, IL18, IL18R1, IL18RAP, IL19, IL1A, IL1B, IL1R1, IL1R2, IL1RAP, IL1RN, IL2, IL20, IL20RA, IL20RB, IL21, IL21R, IL22, IL22RA1, IL22RA2, IL23A, IL23R, IL24, IL25, IL26, IL27, IL27RA, IL2RA, IL2RB, IL2RG, IL3, IL31, IL31RA, IL32, IL33, IL33R, IL34, IL36A, IL36B, IL36G, IL36R, IL36RN, IL37, IL38, IL3RA, IL4, IL4R, IL5, IL5RA, IL6, IL6R, IL6ST, IL7, IL7R, IL9, IL9R, ILK, INHA, INHBA, INHBB, INHBC, INHBE, INPP5D, INS, INS-IGF2, INSL3, INSL4, INSL5, INSL6, INSR, IREB2, IRF1, IRF3, IRF5, IRF7, IRF9, ISG15, ISG20, ISG20L2, ITGAL, ITGAV, ITGB2, ITK, JAG1, JAG2, JAK1, JAK2, JUN, JUND, KCNH2, KDR, KIR2DL1, KIR2DL2, KIR2DL3, KIR2DL4, KIR2DL5A, KIR2DS1, KIR2DS3, KIR2DS4, KIR2DS5, KIR3DL1, KIR3DL2, KIR3DL3, KITLG, KL, KLKB1, KLRC1, KLRC2, KLRC3, KLRC4, KLRD1, KLRK1, KNG1, KRAS, LACRT, LALBA, LANCL1, LAT, LBP, LCK, LCN1, LCN10, LCN12, LCN15, LCN2, LCN6, LCN8, LCN9, LCNL1, LCP2, LEAP2, LECT2, LEFTY1, LEFTY2, LEP, LEPR, LGMN, LGR4, LGR5, LGR6, LHB, LHCGR, LIF, LIFR, LILRB3, LIMS1, LMBR1, LMBR1L, LOC102724971, LOC105379528, LPA, LRP1, LRSAM1, LTA, LTB, LTB4R, LTB4R2, LTBP1, LTBP2, LTBP3, LTBP4, LTBR, LTF, LYN, LYZ, MALT1, MANF, MAP2K1, MAP2K2, MAP3K14, MAP3K8, MAPK1, MAPK14, MAPK3, MAPK8, MAPT, MARCO, MASP1, MASP2, MAVS, MBL2, MC1R, MC2R, MC3R, MC4R, MCHR1, MCHR2, MDK, MET, MIA, MICA, MICB, MIF, MLN, MLNR, MMP12, MMP9, MPL, MPO, MR1, MSR1, MSTN, MTNR1A, MTNR1B, MUC4, MUC5AC, MX1, MX2, MYDGF, NAMPT, NCK1, NCK2, NCOR2, NCR1, NCR2, NCR3, NDP, NDRG1, NEDD4, NENF, NEO1, NFAT5, NFATC1, NFATC2, NFATC3, NFATC4, NFKB1, NFKBIA, NFKBIB, NFKBIE, NFKBIZ, NFYA, NFYB, NFYC, NGF, NGFR, NLRX1, NMB, NMBR, NOD1, NOD2, NODAL, NOS1, NOS2, NOX1, NOX3, NOX4, NOX5, NPFF, NPPA, NPPB, NPPC, NPR1, NPR3, NPY, NR0B1, NR0B2, NR1D1, NR1D2, NR1H2, NR1H3, NR1H4, NR1I2, NR1I3, NR2C1, NR2C2, NR2E1, NR2E3, NR2F1, NR2F2, NR2F6, NR3C1, NR3C2, NR4A1, NR4A2, NR4A3, NR5A1, NR5A2, NR6A1, NRAS, NRG1, NRG2, NRG3, NRG4, NRP1, NRP2, NRTN, NTF3, NTF4, NTS, NUDT6, OAS1, OASL, OBP2A, OBP2B, OGFR, OGN, OLR1, OPRD1, OPRK1, OPRL1, OPRM1, ORM1, ORM2, OSGIN1, OSM, OSMR, OSTN, OXT, OXTR, PAEP, PAK1, PAK2, PAK3, PAK4, PAK5, PAK6, PCSK1, PCSK2, PDCD1, PDF, PDGFA, PDGFB, PDGFC, PDGFD, PDGFRA, PDGFRB, PDGFRL, PDIA2, PDIA3, PDK1, PDYN, PENK, PF4, PF4V1, PGC, PGF, PGLYRP1, PGLYRP2, PGLYRP3, PGLYRP4, PGR, PGRMC2, PI15, PI3, PIK3CA, PIK3CB, PIK3CD, PIK3CG, PIK3R1, PIK3R2, PIK3R3, PIK3R5, PLA2G2A, PLAAT4, PLAU, PLAUR, PLCG1, PLCG2, PLSCR1, PLTP, PLXNA1, PLXNA2, PLXNA3, PLXNA4, PLXNB1, PLXNB2, PLXNB3, PLXNC1, PLXND1, PMCH, PML, PMP2, PNOC, POMC, PPARA, PPARD, PPARG, PPBP, PPIA, PPP3CA, PPP3CB, PPP3CC, PPP3R1, PPP3R2, PPP4C, PPY, PRDX1, PRDX2, PRF1, PRKCA, PRKCB, PRKCG, PRKCQ, PRL, PRLH, PRLHR, PRLR, PROC, PROCR, PROK1, PROK2, PRTN3, PSMB8, PSMC1, PSMC2, PSMC3, PSMC4, PSMC5, PSMC6, PSMD1, PSMD10, PSMD11, PSMD13, PSMD14, PSMD2, PSMD3, PSMD4, PSMD5, PSMD6, PSMD7, PSMD8, PSME1, PSME2, PSME3, PSPN, PTAFR, PTGDR, PTGDR2, PTGDS, PTGER1, PTGER2, PTGER3, PTGER4, PTGFR, PTGS2, PTH, PTH1R, PTH2, PTH2R, PTHLH, PTK2, PTK2B, PTN, PTPN11, PTPN6, PTPRC, PTX3, PYY, QRFP, R3HDML, RABEP1, RABEP2, RAC1, RAC2, RAC3, RAET1E, RAET1G, RAET1L, RAF1, RARA, RARB, RARG, RASGRP1, RASGRP3, RBP1, RBP2, RBP4, RBP5, RBP7, REG1A, REG3G, RELA, RELB, RETN, RETNLB, RFX5, RFXANK, RFXAP, RHOA, RIGI, RLN1, RLN2, RLN3, RNASE2, RNASE3, RNASE7, RNASEL, ROBO1, ROBO2, ROBO3, RORA, RORB, RORC, RSAD2, RXFP1, RXFP2, RXFP3, RXRA, RXRB, RXRG, S100A1, S100A10, S100A11, S100A12, S100A13, S100A14, S100A16, S100A2, S100A3, S100A5, S100A6, S100A7, S100A7A, S100A8, S100A9, S100B, S100G, S100P, S100Z, S1PR1, S1PR2, SAA1, SAA2, SBDS, SCG2, SCGB3A1, SCT, SCTR, SDC1, SDC2, SDC3, SDC4, SECTM1, SEMA3A, SEMA3B, SEMA3C, SEMA3D, SEMA3E, SEMA3F, SEMA3G, SEMA4A, SEMA4B, SEMA4C, SEMA4D, SEMA4F, SEMA4G, SEMA5A, SEMA5B, SEMA6A, SEMA6B, SEMA6C, SEMA6D, SEMA7A, SEMG1, SEMG2, SERPINA3, SERPIND1, SFTPA1, SFTPA2, SFTPD, SH2D1A, SH2D1B, SH3BP2, SHC1, SHC2, SHC3, SHC4, SKIC2, SLC10A2, SLC11A1, SLC22A17, SLC29A3, SLC40A1, SLIT1, SLIT2, SLPI, SLURP1, SOCS1, SOCS3, SOD1, SORT1, SOS1, SOS2, SP1, SPAG11A, SPAG11B, SPINK5, SPP1, SRC, SST, SSTR1, SSTR2, SSTR5, STAB2, STAT1, STAT3, STC1, STC2, STING1, SYK, SYTL1, TAC1, TACR1, TAFA1, TAFA2, TAFA3, TAFA4, TAFA5, TANK, TAP1, TAP2, TAPBP, TAPBPL, TBK1, TCF7L2, TCHHL1, TEC, TEK, TFR2, TFRC, TG, TGFA, TGFB1, TGFB2, TGFB3, TGFBR1, TGFBR2, TGFBR3, THBS1, THPO, THRA, THRB, TIE1, TINAGL1, TK2, TKFC, TLR1, TLR2, TLR3, TLR4, TLR7, TLR8, TMPRSS6, TMSB10, TMSB15A, TMSB15B, TMSB4X, TMSB4Y, TNC, TNF, TNFAIP3, TNFRSF10A, TNFRSF10B, TNFRSF10C, TNFRSF10D, TNFRSF11A, TNFRSF11B, TNFRSF12A, TNFRSF13B, TNFRSF13C, TNFRSF14, TNFRSF17, TNFRSF18, TNFRSF19, TNFRSF1A, TNFRSF1B, TNFRSF21, TNFRSF25, TNFRSF4, TNFRSF6B, TNFRSF8, TNFRSF9, TNFSF10, TNFSF11, TNFSF12, TNFSF13, TNFSF13B, TNFSF14, TNFSF15, TNFSF18, TNFSF4, TNFSF8, TNFSF9, TOR2A, TPM2, TPT1, TRAF3, TRH, TRHR, TRIM22, TRIM27, TRIM5, TRPC4AP, TSHB, TSHR, TSLP, TUBB3, TXK, TXLNA, TYK2, TYMP, TYROBP, UBR1, UBXN1, UCN, UCN2, UCN3, ULBP1, ULBP2, ULBP3, UMODL1, UNC93B1, UTS2, UTS2B, VAV1, VAV2, VAV3, VCAM1, VDR, VEGFA, VEGFB, VEGFC, VEGFD, VGF, VIM, VIP, VIPR1, VIPR2, VTN, WFDC2, WFIKKN1, WNT5A, XCL1, XCL2, XCR1, ZAP70, ZC3HAV1, ZC3HAV1L, ZYX
Column: 12885_2021_8052_MOESM4_ESM.xlsx-Sheet1-Table_S2_Genes_downloaded_from_ImmPort
Caption: a gene set containing 1811 immune-related genes was downloaded from ImmPort [25] (https://www.immport.org) (Table **S2**)  Additional file 4: Supplementary Table S2. Genes downloaded from ImmPort

Genes (108): ABCA6, ADAP2, ADH1B, APOC4, AQP9, ARHGAP4, ARHGEF2, ARPC1B, ASNS, ASRGL1, BHMT, BLVRA, C12orf75, CACNB1, CAPG, CCL20, CD83, CDCA7, CHAD, CHST1, CLDN14, CREB3L1, CTHRC1, CXCL1, CYP3A4, CYP3A43, CYP8B1, DMGDH, EFNA5, EHHADH, ETV4, EZR, FABP5, FAM110A, FHDC1, FMO3, FMO4, G6PC1, GAL3ST4, GCNT3, GNAZ, GOLM1, GPLD1, GYS2, HKDC1, HOMER3, HPSE, IER3, IFI27L2, IGF2BP2, IKBKE, IL4I1, KCTD17, KLHL29, LIMK1, LRP8, MARVELD1, MBOAT4, MDK, MFAP2, MMP7, MMP9, MYRIP, NFE2L3, OLFML2B, OSBPL3, PDK4, PFKFB3, PFKP, PGF, PHLDA2, PIK3R6, PLAUR, PLBD1, PLEKHA2, PLEKHA4, PLP2, PLTP, PMAIP1, PRNP, RAB3IL1, RCOR2, RGS2, RORC, RTP3, S100A2, SDC3, SEC14L2, SLC1A2, SLC6A1, SLC7A7, SPDYC, SPOCD1, SPP2, SRD5A2, STK39, SULT2A1, TAT, TMSB10, TNFRSF4, TRAF5, TREM2, TSPAN15, TTC36, TTC39A, TYRO3, UCHL1, UPB1
Column: 12885_2021_8052_MOESM11_ESM.xlsx-Sheet1-Tables_S9_Results_of_the_univariate_Cox_regression_analysis
Caption: immune hub genes were significantly associated with OS through univariate Cox regression analysis (Table **S9**)  Additional file 11: Supplementary Tables S9. Results of the univariate Cox regression analysis

Genes (963): AAMP, ABCA1, ABCG1, ABL1, ACAP1, ACE2, ACHE, ADAM10, ADAR, ADCY8, ADIPOQ, ADRB2, AGER, AHR, AHSG, AICDA, AIM2, AIMP1, AIP, AIRE, AKAP10, AKNA, AKT1, AMFR, ANGPT1, ANKRD17, ANO6, ANXA1, ANXA2, ANXA4, AP3B1, APCS, APOA1, APOBEC3A, APOBEC3B, APOBEC3G, APOH, AQP3, ARF6, ARG1, ARHGAP15, ARRB2, ASCC3, ATF2, ATF3, ATF4, ATG12, ATG16L1, ATG5, ATG9A, AVP, AXL, AZI2, BCAR1, BCL10, BCL2, BCL2A1, BCL3, BDKRB2, BECN1, BGN, BID, BIRC2, BIRC3, BIRC5, BMX, BPIFA1, BST2, BTK, BTN3A1, BTN3A2, BTN3A3, C1QA, C1QB, C1QBP, C1QC, C1R, C1S, C2, C3, C4A, C4B, C4BPA, C4BPB, C5, C5AR1, C5AR2, C6, C7, C8A, C8B, C8G, C9, CACTIN, CALCA, CALCOCO2, CALM1, CAMK2A, CAMKK2, CAMP, CAPRIN1, CARD16, CARD18, CARD6, CARD9, CASP1, CASP10, CASP12, CASP4, CASP6, CASP7, CASP8, CAV1, CBL, CCDC88A, CCL1, CCL17, CCL2, CCL5, CCNA2, CCNT1, CCR3, CCR4, CCR6, CCR7, CD14, CD180, CD1D, CD200, CD209, CD22, CD27, CD274, CD300A, CD300E, CD300LF, CD36, CD37, CD46, CD53, CD5L, CD63, CD8A, CDK6, CDK9, CDKN2A, CEACAM1, CEACAM8, CEBPB, CEBPD, CEBPE, CFB, CFH, CFLAR, CFP, CFTR, CGAS, CHGA, CHUK, CISH, CLEC1B, CLEC4C, CLEC4D, CLEC4E, CLEC6A, CLEC7A, CLEC9A, CLTC, CMA1, CNOT4, CNOT8, CNPY3, COLEC12, COPS5, COPS8, CORO2A, COX5B, CR2, CREB1, CRKL, CRP, CSF2RB, CSK, CTCF, CTLA4, CTNNAL1, CTNNB1, CTSB, CTSD, CTSG, CTSH, CTSK, CTSL, CTSS, CXCL10, CXCL11, CXCL12, CXCL14, CXCL2, CXCL8, CXCL9, CXCR1, CXCR2, CXCR3, CXCR4, CYBA, CYBB, CYLD, CYTIP, DAB2IP, DCD, DCN, DDIT3, DDX1, DDX21, DDX3X, DDX41, DDX60L, DEFA1, DEFA3, DEFA4, DEFA5, DEFA6, DEFB1, DEFB103A, DEFB103B, DEFB4B, DHCR24, DHX33, DHX36, DHX58, DHX9, DICER1, DLK1, DMBT1, DNM1L, DOK3, DR1, DUOX1, DUOX2, DUSP1, DUSP10, DUSP16, DYNC2I2, E2F1, ECSIT, EDIL3, EDN1, EFTUD2, EGFR, EGLN2, EGR1, EHMT2, EIF2AK2, EIF4E, ELANE, ELAVL1, ELF1, ELF4, ELMOD2, ELOB, ELOC, ELP2, EPOR, EPS8, ERAP1, ERBIN, ERN1, ETS1, F11, F2R, F2RL1, F2RL2, F2RL3, FADD, FANCC, FBXW5, FCGR1A, FCGR2A, FCN1, FCN2, FCN3, FFAR2, FGF7, FLI1, FLT4, FOXA2, FOXO3, FPR1, FPR2, FREM1, FSTL1, FXR1, FZD1, G3BP1, GAB1, GAS6, GATA4, GATA6, GBP2, GJA1, GLI1, GLRX, GNAI2, GNAI3, GNB2, GOPC, GP2, GPR33, GPSM1, GRK5, GRN, GSK3A, GSK3B, GSTP1, GZMM, HACE1, HAMP, HAVCR2, HDAC1, HDAC11, HDAC2, HERC5, HIF1A, HIF1AN, HLA-E, HMGB1, HMGB2, HMGB3, HMGN2, HMOX1, HNRNPL, HOXA9, HP, HRAS, HRG, HRH4, HSF1, HSP90AA1, HSP90B1, HSPA14, HSPA1A, HSPBP1, HSPD1, ICAM1, IDO1, IFI16, IFI27, IFI6, IFIH1, IFIT1, IFIT2, IFIT3, IFIT5, IFITM1, IFITM2, IFITM3, IFNA1, IFNA2, IFNAR1, IFNB1, IFNG, IFNGR1, IFNGR2, IFNL1, IFNL2, IFNL3, IFRD1, IGF1, IGF1R, IKBKB, IKBKE, IKBKG, IL10, IL12A, IL12B, IL13, IL13RA1, IL15, IL17A, IL17C, IL17F, IL17RE, IL18, IL18R1, IL19, IL1A, IL1B, IL1R1, IL1R2, IL1RAP, IL1RAPL1, IL2, IL21, IL22, IL22RA2, IL23A, IL25, IL27, IL2RB, IL2RG, IL31, IL32, IL33, IL33R, IL36R, IL37, IL4, IL4R, IL6, IL6ST, IL7R, IL9, ILF3, IMPDH2, ING4, INPP5D, INSIG1, IP6K1, IRAK1, IRAK1BP1, IRAK2, IRAK3, IRAK4, IRF1, IRF2, IRF2BP1, IRF3, IRF4, IRF5, IRF6, IRF7, IRF8, IRF9, ISG15, ISG20, ITCH, ITGA3, ITGAM, ITGAV, ITGAX, ITGB1, ITGB2, ITGB3, ITPR1, ITPR3, JAK1, JAK2, JAK3, JAM3, JMJD6, JUN, KAT2B, KCNJ8, KDM1A, KHSRP, KIR3DL2, KITLG, KLK1, KPNA1, LAIR1, LAT, LCN2, LEP, LGALS1, LGALS2, LGALS3, LGALS4, LGALS8, LGALS9, LGMN, LILRA2, LILRA4, LPCAT2, LRRFIP1, LRRFIP2, LRRK2, LST1, LTB4R, LTBR, LY86, LY9, LY96, LYN, MAFB, MALT1, MAP1LC3C, MAP2K1, MAP2K2, MAP2K3, MAP2K4, MAP2K6, MAP2K7, MAP3K1, MAP3K12, MAP3K14, MAP3K3, MAP3K4, MAP3K5, MAP3K7, MAP3K8, MAPK1, MAPK14, MAPK8, MAPK9, MAPKAPK2, MARCO, MASP1, MASP2, MAVS, MBL2, MEFV, MERTK, MFF, MFN1, MFN2, MID1, MID2, MIF, MKNK1, MLST8, MMP12, MMP7, MMP9, MOV10, MRGPRX2, MS4A8, MSR1, MST1R, MTA1, MTOR, MUC1, MUL1, MX1, MX2, MYD88, MYH9, NAIP, NAMPT, NCKAP1L, NEU1, NFAT5, NFATC2, NFATC3, NFATC4, NFE2L2, NFIL3, NFKB1, NFKB2, NFKBIA, NFKBIB, NFKBIE, NFKBIZ, NKIRAS1, NKIRAS2, NLRC3, NLRC4, NLRC5, NLRP1, NLRP10, NLRP11, NLRP12, NLRP13, NLRP14, NLRP2, NLRP3, NLRP4, NLRP5, NLRP6, NLRP7, NLRP8, NLRP9, NLRX1, NOD1, NOD2, NOS2, NOTCH1, NOX1, NOX4, NOXA1, NR1H3, NR1H4, NR3C1, NR4A3, NRAS, NRIP1, NTN1, NUMBL, NUP153, NUP214, NXN, OAS1, OAS2, OAS3, OLFM4, OPTN, ORAI1, OTUB1, OTUB2, OTUD5, OTUD7B, P2RX7, P2RY14, PACSIN1, PARD3, PCBP1, PCBP2, PDCD1, PDCD1LG2, PDE12, PELI1, PELI2, PELI3, PGLYRP1, PGLYRP2, PGLYRP3, PGLYRP4, PIAS1, PIAS2, PIAS3, PIAS4, PIK3AP1, PIK3C3, PIK3CA, PIK3CB, PIK3R1, PIN1, PKLR, PKN1, PLA2G2A, PLA2G4A, PLAUR, PLCG2, PLEC, PLG, PLK1, PLSCR1, PLTP, PLXNA4, PMAIP1, PML, POLR2F, PPARG, PPARGC1A, PPARGC1B, PPIA, PPP1CA, PPP1CC, PPP3CA, PPP3R1, PPP4C, PQBP1, PRKACA, PRKCA, PRKCD, PRKCE, PRKDC, PRKN, PRKRA, PRKX, PRMT1, PROCR, PROS1, PRTN3, PSMA7, PSTPIP1, PTAFR, PTCH1, PTEN, PTGES, PTGES2, PTGS2, PTK2, PTK2B, PTMA, PTPN11, PTPN2, PTPN6, PTPRC, PTX3, PURA, PYCARD, RAB11A, RAC1, RAC2, RACK1, RAD21, RAD23A, RAG1, RANBP9, RARRES2, RASGEF1B, RB1, RBCK1, RCAN1, RCOR1, REL, RELA, RELB, REST, RETNLB, RFTN1, RGMB, RGS2, RHBDF2, RICTOR, RIGI, RIPK1, RIPK2, RIPK3, RNASE7, RNASEL, RNF125, RNF135, RNF31, RNF41, RNF5, RORA, RORC, RPL19, RPS19, RPS6KA4, RPS6KA5, RSAD2, RUBCN, RUNX3, RUSC1, RXRA, S100A10, S100A12, S100A8, S100A9, SAMHD1, SARM1, SCAF11, SCAMP5, SCARB1, SCARF1, SCN5A, SDC4, SELE, SELENOK, SEMA3A, SENP2, SERPINB9, SERPINE1, SERPING1, SFTPA2, SFTPD, SH2D1A, SHARPIN, SIAH1, SIAH2, SIGIRR, SIGLEC1, SIGLEC10, SIGLEC11, SIGLEC15, SIGLEC5, SIGLEC6, SIGLEC7, SIGLEC8, SIGLEC9, SIRPA, SIRT1, SIVA1, SKP2, SLAMF1, SLAMF6, SLAMF7, SLAMF8, SLAMF9, SLC15A4, SLC22A3, SLX4, SMAD3, SMAD4, SMAD6, SMAD7, SMARCA2, SMARCA4, SMARCE1, SNAP23, SNCA, SNX27, SOCS1, SOCS2, SOCS3, SOCS5, SOCS6, SPHK1, SPI1, SPINK5, SPON2, SPP1, SQSTM1, SRC, SREBF1, SREBF2, SRXN1, STAP2, STAT1, STAT2, STAT3, STAT4, STAT5A, STAT5B, STAT6, STIM1, STING1, STUB1, SUGT1, SYK, SYP, TAB1, TAB2, TAB3, TANK, TAX1BP1, TBK1, TBKBP1, TCF4, TECPR1, TET2, THBS1, THRB, TICAM1, TICAM2, TIFA, TIPE2, TIRAP, TLR1, TLR10, TLR2, TLR3, TLR4, TLR5, TLR6, TLR7, TLR8, TLR9, TNF, TNFAIP3, TNFRSF12A, TNFRSF13B, TNFRSF18, TNFRSF1A, TNFRSF1B, TNFRSF9, TNFSF10, TNFSF11, TNFSF9, TNIP1, TNIP3, TNK1, TOLLIP, TOMM70, TP53, TP63, TP73, TPP2, TPSB2, TPST1, TRADD, TRAF1, TRAF2, TRAF3, TRAF5, TRAF6, TRAFD1, TRAIP, TRAT1, TREM1, TREM2, TREML2, TRIB2, TRIB3, TRIM13, TRIM14, TRIM15, TRIM21, TRIM22, TRIM23, TRIM24, TRIM25, TRIM26, TRIM27, TRIM28, TRIM32, TRIM36, TRIM37, TRIM38, TRIM42, TRIM45, TRIM47, TRIM49, TRIM5, TRIM50, TRIM55, TRIM56, TRIM58, TRIM6, TRIM60, TRIM61, TRIM62, TRIM63, TRIM65, TRIM66, TRIM67, TRIM7, TRIM71, TRIM8, TRIM9, TRPM2, TRPV2, TSC1, TSC22D3, TUFM, TXNIP, TYK2, TYRO3, UBD, UBE2N, UBE2V2, UBE2W, UBQLN1, UCHL1, UCP2, ULK1, UNC5CL, UNC93B1, USP17L2, USP2, USP4, USP7, VASP, VDR, VEGFA, VEGFC, VENTX, VLDLR, VPS45, WAS, WDR62, WFDC12, WNT2B, WNT3A, WNT9B, XBP1, XDH, XIAP, XRCC5, XRCC6, YJEFN3, YWHAE, YY1, ZBP1, ZBTB16, ZC3H12A, ZC3HAV1, ZFPM1, ZFPM2, ZMYND11
Column: 12885_2021_8052_MOESM3_ESM.xlsx-Table_S1-Unnamed_1
Caption: An immune-related gene set containing 1052 immune genes was downloaded from InnateDB (https://www.innatedb.ca/) (Table **S1**)  Additional file 3: Supplementary Table S1. Genes downloaded from InnateDB

Paper: PMC8011181
